Gene lists read by software from the paper's tables and supplementary files (Rummagene). Names were converted to human gene symbols, whatever the organism studied; row order is not kept.

Genes (8): CYP27B1, CYP27A1, IL6, MMP13, GAPDH, CYP24A1, TCEAL1, MMP3
Column: boe-15-7-4081.nxml-Table_1-Target_gene

Paper: PMC11249673
